Paper: PMC12625014
Source: Rummagene, which extracts columns of genes from supplementary tables. Genes are given as human symbols even where the study used another organism, and not in the table's order.

Column: 12967_2025_Article_7301.nxml-Table_1-Gene
Genes (54): KALRN, VKORC1L1, SLC9A3, INPP1, PLIN2, HTRA3, MAN2C1, PPME1, GYS1, GFM2, TSSK6, VASP, ICAM3, PDCD1LG2, INSL3, WWOX, TTN, THBS1, IL11RA, TRPV2, CXCL5, KLHL7, RPL31, MERTK, SLC22A4, FLCN, MAPK14, DSTYK, ENPP3, PLCG2, GLUL, H1-0, ABCC2, CYP4F12, GUCY2C, CLOCK, SACM1L, KLC3, DOCK10, LPAR2, ZNF565, BAX, PRR4, GALT, HK2, APOBEC3A, HSD17B14, HSP90AA1, OASL, CCDC77, CTNNA1, CEBPA, AKR1C2, NDUFA13

Column: 12967_2025_Article_7301.nxml-Table_2-Protein
Genes (7): MMP8, SPON2, PCSK1, CXCL5, CHIT1, FKBP7, THBS2

Column: 12967_2025_7301_MOESM1_ESM.xlsx-Table_S2-Unnamed_1
Genes (1115): MAPK8, SERPINA9, SERPING1, MMP12, KIT, DPT, DSC2, UCMA, LGALS9, IFNAR1, SAA4, SELPLG, APOL1, APOE, LDHB, DMKN, IFNLR1, IGFBP3, ERAP2, ROR1, SOD3, CRISP2, SPINK2, CYB5R2, SERPINH1, CLEC3B, COL2A1, NTN1, CHI3L1, VWC2, ADH4, CCL7, AFM, OMG, SLPI, IL18RAP, SEMA3G, MTRF1L, ADAMTSL2, RIPK2, NPW, FAM20A, GPX7, CTSO, INSL5, PATE4, ASRGL1, RPS6KA1, NCR1, PPID, MAP2K1, CCL5, GAS6, NTM, RTN4R, GNRH2, NT5C, GM2A, CNTN1, TFRC, C1QTNF9, COL18A1, BST1, CNTN5, ASPH, FAM177A1, TREM1, CA3, CRISPLD2, SULT2A1, SVEP1, BPIFA2, IL17RA, FLT1, SIGLEC7, HSF1, NPNT, APOH, GPC5, ALPG, CST2, MINPP1, TGFBI, MUSK, SHBG, CTSH, F2, FGFBP1, PLA2G2A, FGF2, SGK3, C1R, PPIL1, SERPINB4, INHBC, OSMR, EPHA10, CD59, ST13, SEMA4D, PROS1, CPXM1, CD163, NPPA, EGFLAM, CA12, GSTA1, HAGH, NQO1, S100A9, SERPINF2, BCAN, PXDN, PLA2G7, ENG, ARRB1, DLK1, ANGPTL1, PDHX, FSTL1, MGAT2, GHR, LGALS3BP, CPQ, FLRT2, ADH6, ASIP, CA10, IRAK4, HGF, ADIPOQ, HSPG2, S100A12, STIM1, ADH5, RET, TINAGL1, CLEC4C, RCAN1, PNP, PDK1, RNASET2, SIRPG, HEXB, EMILIN3, FCRL3, LYZ, CTSD, PNLIP, CRP, FGR, TGFBR3, MMP7, FGFBP3, MANBA, TAFA5, MST1, F7, CLSTN1, SPINT3, ANXA7, DDOST, SERPINF1, OLFML3, RFK, HTN3, ADAMTS13, MAP2K3, SMPDL3A, CSF2RB, EPHB4, PGD, MAPK3, BLVRB, C1QTNF5, CD72, NECTIN2, TPSAB1, CHI3L2, PSMD9, SIGLEC9, PDGFA, SPHK1, NUCB1, ITGA2, MFAP4, EDIL3, MFAP2, IL1RN, FRZB, ALAD, PLTP, HRG, NPTX2, MSMP, ENO2, SECTM1, QDPR, CRABP2, SLITRK6, GAA, GALP, SPINK1, TGM3, HMBS, KLK12, JAG1, SRGN, APP, PCYOX1, TNFAIP6, FH, ISLR2, CXCL12, RNASE6, JUND, CAT, COCH, ICAM1, PLA2R1, RPL12, APOC1, IL22, FKBP2, CCL17, S100A7, BMPER, CCL3, OMD, CRIP2, ESD, PPA2, SPP1, TFF3, IL18R1, TNFRSF1B, ESM1, REG3G, LDHA, GZMK, SIGLEC6, PRCP, UBASH3B, ASGR1, UGDH, C6, FLT4, FCRL1, GSTM4, DKK3, CYTL1, LEPR, TFF2, STAT6, ITIH2, AKR7A2, ASPN, SAA1, PRSS22, CD200, FN1, EPHB1, POR, ITIH1, ALDOC, ACAT1, CBR3, SERPINA3, CD109, PIP4K2A, PRSS8, DKK1, LRPAP1, C3, PPIC, ANXA2, NTF3, NCAM1, PEBP1, CAMP, KLK11, ANGPTL4, NAGLU, SERPIND1, ART4, WIF1, ACP6, CALCB, CD14, ABO, COL10A1, CCL22, A1BG, SMOC2, NTRK3, HP, SAA2, NT5E, BCHE, TNFRSF1A, F5, PGP, KDR, VIT, NCAN, LILRB2, BRSK2, CCL18, SERPINB1, F13B, EIF2B1, CHGB, TAPBPL, PCSK7, NOG, DCLK1, PRSS2, SELL, CBR1, TNFSF14, NNMT, PEAR1, IGLL1, AKR1C4, EPHA1, CD300A, PAM, MUC16, CR1, LAP3, CD46, FCN1, GGH, IGFBP4, CLEC12A, FOLH1, MET, IL2RB, ENPEP, LYVE1, CPB2, IL1R1, CTRB1, PMM2, SCGN, BCAM, LRRC32, HINT1, EGF, TG, CCDC80, TNFRSF19, COLEC10, CD7, NQO2, ENGASE, THBS1, PREP, COL3A1, BLVRA, ATRN, GZMM, CHL1, ENTPD1, CNTN2, RSPO1, ECHS1, ITLN1, LGALS3, SCG3, LIPN, REG3A, NAAA, PTGDS, ENDOU, GATM, CD274, GSN, CNN1, EFNB2, PPT1, CDH5, ANGPT2, TTL, ULK3, GC, CBLN1, GP5, IL6ST, ART3, DTYMK, CEL, HSP90B1, CFHR5, EPO, PDGFRB, SLAMF6, GAS1, FAM3B, PDE5A, LRRC4B, ANXA5, ACAT2, GPT, TIE1, ITIH4, COMP, SMOC1, ENO3, LPO, CXCL1, TWSG1, HAPLN1, IL22RA2, LCN1, SERPINA5, FCRL4, CCL28, BDNF, EBI3, CD248, OBP2B, ALOX15B, VEGFC, ISG15, ECM1, EPHA2, SELE, ENPP7, MASP1, PTK7, LAMC2, ACP1, CR2, TLR1, CRH, CCN5, PNLIPRP2, SEMA6B, PLG, NOTCH1, IRF2, PYGL, AMY1A, MBL2, CPZ, BPNT1, MDGA2, CD48, LTF, ADA2, ACAN, EGLN1, MMP8, SERPINA12, HSD17B14, KLC1, F10, GCKR, FOLR3, NTN4, GPC6, TYRO3, MATN4, POSTN, ROR2, AMY2A, MIF, CFI, B4GALT1, FABP1, IGFBP6, VWF, MPST, DUT, NOTUM, CA1, KLKB1, IGFBP1, GLIPR1, HGFAC, CLEC11A, CD5L, CYB5D2, GRN, AMY2B, COL15A1, CAPN2, SHMT1, PLEK, REG4, NRXN3, TIMP4, GREM1, A2M, CFHR3, FSTL3, CAMK2D, TNFRSF11B, EPHB6, ALCAM, BOLA1, LAG3, TRDMT1, CDH17, APOC3, TNC, GZMB, CRTAM, CD36, BMP1, ALDH3A1, DPEP2, IL16, GREM2, TNR, EPHB2, MDK, FER, IGF1R, PLAU, IFNL3, FKBP7, S100A4, CCNH, ADGRE2, RRM2B, DAPK2, TPP1, FUT3, SIGLEC12, INHBA, MMP10, AOC1, CFHR4, LILRB5, CXCL11, CDKN1B, COL6A2, REG1A, SDF2, ELANE, LCT, FMOD, ARL3, CSK, CCL11, ANXA11, CSF1R, MSMB, FBP2, LY75, CXCL6, IL9, CD33, SEMA3C, GDF15, NPTXR, CD8A, MAPK13, SCUBE3, CNTFR, CPB1, CREG1, CHRDL2, PIK3CG, PCSK9, IFNGR1, CCL21, NRP2, TF, TNFSF8, CD160, EDAR, CHKB, FCGR2A, IBSP, PLXNC1, TPSB2, CNTN4, RECQL, SPHK2, CPOX, EFNA5, MAPKAPK2, GLB1, ACADVL, HMOX1, ACADSB, CTSS, DEFA5, SPOCK3, TXNDC12, IGFALS, RNASE1, C5, BOC, IDO1, SFRP1, ARG1, MMP9, LY9, SERPINB8, NME2, STC1, PENK, ADK, KL, FGL1, SCUBE1, UGT1A1, MRC2, MFGE8, GLO1, CTSZ, AKR1A1, PKLR, ADAMTSL1, MCL1, C8G, PLAT, SERPINA1, SPINT2, TIMP2, BTC, FBLN1, FKBP1B, MAPK12, TAC1, DNAJB11, ATP1B2, PGLYRP2, IGSF8, FCGR2B, INSR, C9, GBP1, FJX1, FASN, IGFBP5, DSCAM, CRAT, ADAMTS5, CD177, FOXO3, ERAP1, GNLY, CHIT1, EGFR, PZP, WFIKKN1, CTRB2, PTPN7, SRI, FCN2, C4BPA, CD86, C1S, LGR5, HNRNPAB, PPIE, APLP2, EPB41, COL6A1, XPNPEP1, BTN3A3, ACE, HEBP1, RELT, TAGLN, CCL14, SYK, H6PD, CASP3, CFH, TEK, IL2RA, CFHR2, HPSE, ESAM, VWA2, XRCC4, SELP, SERPINB5, CTSB, FBLN5, PDCD1LG2, KLK8, ADH7, HK2, CNDP1, RARRES1, PIP, RPN1, RSPO4, A2ML1, BPIFB1, ALDH2, PRKCA, APOA1, LHB, DEFB104A, SFRP4, KIR2DL3, PCSK1, LCN2, CTSF, ADM2, DNER, RGMA, MYOC, CRYZ, PDGFD, CCL23, PTPRJ, PDGFRL, WFDC2, FSTL4, COL6A3, NEGR1, SPINT1, PTGFRN, FGFR3, LECT2, NMB, CHRD, LILRB1, PRKCB, GNMT, ICAM4, PIGR, SERPINB13, GSTM3, DPEP1, MIA, CRLF1, APOA4, PTN, ALDH1A1, IL12B, KLRB1, QPCT, FCN3, SULT1A3, WWOX, ST3GAL1, PRSS27, IL12RB1, CRIPTO, EPHA5, LGALS2, ANXA4, TLL1, RNASE2, CYB5A, PRSS3, MARK3, ADH1A, CHGA, TLR2, GMPR, FKBP4, TFPI2, LILRA6, DBI, PSME2, MPPED2, PCOLCE2, MPO, IL33R, UPP1, GSR, MFNG, CACNA2D3, SCGB3A1, CCL16, IGF2R, CST6, HGD, APRT, BPI, SPINK5, TIRAP, CHST9, IL10RB, NT5C3A, CHST11, POLI, NLGN2, ADAM9, THBS2, PSMB1, POGLUT1, PSME1, COL9A1, GUCA2B, CXCL5, SNCA, CES1, IL7R, LRP8, PF4, GLUL, ANGPTL3, LGMN, GPC1, AKR1D1, GUSB, SPOCK2, APOB, ALDH6A1, GDI2, PSAP, F11, SORD, BMP7, B4GALT2, LIFR, VEGFA, GSTZ1, BOLA3, THBS3, GNPTG, MGP, MMP19, MATN2, AMBP, PCOLCE, CD244, SFTPB, CST1, FCRL6, CROT, OPCML, DLL4, CRTAC1, GSTO1, KNG1, CCL25, LRRC4C, LRIG3, PF4V1, LEAP2, OGN, ACAA1, HAVCR2, SLIT2, CCL8, C1QL1, GP1BA, VWA1, TRIO, GSTM1, TSG101, VASN, RBP4, THBS4, CD300C, SPON2, P4HB, PPIH, QSOX2, FAS, SFTPD, PLA2G12B, KYNU, IL20RA, PCBD1, CFD, BCAT2, FABP2, VAV1, ARSB, MTHFD1, RETN, PTHLH, GP6, ENPP6, NOTCH3, GFRA2, PSMB4, PNLIPRP1, FHIT, NID2, IGFBP7, LILRA5, MLN, CST5, HHIP, HPCAL1, APOF, REN, LILRA4, CAPG, VIM, HPGDS, KLK13, SIRPB1, MYOM2, MMP2, ITIH5, GZMA, C1RL, DCTD, CHAD, KIRREL2, RSPO3, CXCL16, SPINK6, ASL, MATN3, CA13, FBP1, TFF1, ENPP2, NTNG1, CA8, MMP1, IRF3, HTRA1, CD200R1, RNASE4, TNFAIP3, SERPINE2, ITPA, SEMA6A, PLAUR, CILP2, ANTXR2, ALDH3B1, TCL1A, IL36R, PPA1, IL5RA, KLK10, PYY, UST, OLR1, HDGF, TIGIT, FCGR3B, KIR2DL4, CST4, TCN1, MMP16, FGG, AKR1C3, BTD, LEFTY2, CMPK1, SERPINE1, TIMP3, NELL1, PROK2, LRRC15, AHSG, APOA5, CST7, CA6, TCN2, PRTN3, MVD, CTSE, CFHR1, STAT3, CD58, PRDX1, CHST12, PGM1, AZGP1, ERBB3, BPHL, IL1R2, SPINK4, TNFRSF17, AGRP, PCSK2, LINGO1, PLCG2, CA11, PROC, NRP1, ENPP5, APOBEC3G, COMT, CBL, SIAE, SHH, LBP, GCLM, TLR3, CD209, C7, FCER2, GFRA1, ACADM, SIRPA, SERPINA11, THSD1, TNFSF13B, NAXE, OLFM2, CLPS, DEFB1, IL1RAP, IL6R, IGFBP2, FGF23, RHOC, PMEL, ANG, NPPB, PPP1R1A, CCN4, OXT, KLK14, TEC, ACVRL1, MSR1, SERPINA4, PI3, NID1, CST3, NECTIN4, SEMA7A, ANXA1, SMPD1, RNPEP, WFIKKN2, CELA2A, FAH, POMC, AOC2, SEMA3E, LILRA2, COL1A1, KLK7, SNAP29, GSS, ACP5, ADAM23, INHBB, NCF1, PLCG1, HSPB1, PGLYRP1, BTNL8, AGRN, KLB, FAP, TNFRSF21, HABP4, NLGN1, DNAJB1, LGR4, ENTPD6, CXCL10, NT5C2, TGM2, FGFR1, GLRX, TNFSF12, IL15RA, BIN1, S100A2, PDE4A, CD68, CPM, LOXL3, DEFB4A, AKR1B1, MAPK9, ITIH3, CD55, SERPINA10, CDCP1, SLAMF7, TAPBP, ANGPT1, LUM, GSTT2B, GGPS1, PDGFRA, ADH1C, CDNF, CPA4, MRC1, CRYGD, SPARCL1, GKN2, CNP, EFEMP1, DPP7, IL11RA, CBLN4, APCS, CPN2, IDH1, PTPRS, GPNMB, CSRP1, NUDT2, CRHBP, GSTP1, CTSV, REG1B, VSIR, NTRK2, RNASE3, AGT, UGT1A6, FCGR3A, SIGLEC5, C1QC, EPHA4

Column: 12967_2025_7301_MOESM1_ESM.xlsx-Table_S3-Unnamed_1
Genes (1279): LGMN, CELA2A, ARSA, CEACAM8, CHI3L1, BCAN, EGLN1, SLC39A5, CTRC, MCAM, ITGA11, F2, CD5, CCL5, CCL8, ACRBP, ADAMTS15, IGFBP3, IL12RB1, FGFBP2, BCHE, BNIP3L, CES2, PTGDS, RTN4R, TGFBR2, MAP4K5, TNFSF10, FUT3, CD55, ALCAM, DSG3, CFHR5, CRISP2, OTOA, ADD1, TIMP4, FRZB, RNASET2, HEBP1, CCL27, NPTX2, CRHBP, OBP2B, PSME2, CDH3, LEPR, OPTC, RNASE3, VWA1, SEZ6L2, SUMF1, CTRB1, ITGA2, IGF1R, TFF2, PROS1, TNFRSF4, GNLY, CD38, CD1C, ACRV1, PTPRF, VASN, ESAM, ICOSLG, CTRL, INSL4, CLEC4M, ALDH1A1, TNC, IL10, CAMKK1, SERPINE2, SPARCL1, IL32, PLA2G2A, CD276, SELPLG, INHBC, PROC, TMEM25, NELL2, ACAN, CD200, CD27, PGLYRP4, ACAA1, IGHMBP2, NUCB2, CCL14, SERPINE1, ACTA2, PRELP, DDAH1, ANXA5, OGA, PRTN3, CNTN1, TNFRSF6B, ADGRE2, GLO1, EPO, BLMH, BGLAP, CD226, ANXA11, CDCP1, ADAMTS1, DKK4, WFDC2, LPA, CSF3, CRTAM, FNTA, SCGB1A1, CTSD, KLK13, ICAM4, FAM20A, MYO9B, PRKG1, SFTPA2, ARG2, DEFA1, ICAM1, PLAU, CA2, GFRA3, FDX1, EGFL7, SIRPB1, STK4, WIF1, AFM, CRELD2, NCF2, IL6R, TRIM5, IGSF8, TPK1, INHBB, PDE5A, ULBP2, CXCL17, PTPRZ1, FGFR4, SELE, CST6, CLU, CD300A, ADAMTS13, KLRB1, ANGPTL4, LRPAP1, DCTD, PEAR1, MPI, SPINT3, PON2, GALNT3, SERPINI2, GSTM4, SCG2, MATN2, CNTN2, BSG, BCAT1, YES1, CD28, SPINT2, BLVRB, ENDOU, PRR4, PTX3, LPL, EREG, CDH23, PRSS27, OPLAH, SLAMF7, CASP10, IGF2R, CDA, ATRAID, NRP2, PRCP, TFRC, EBI3, IL31RA, CST5, CRIPTO, RLN2, MATN3, CRIM1, DARS1, MAP2K1, LIFR, TNFRSF10A, CD70, SCRG1, LCAT, DNM1, CTSF, CD33, SHBG, CNTN5, NPTXR, GPC5, EDAR, SHMT1, GPIHBP1, NPHS1, APOA4, CPA4, LAMP1, THBS2, ADAMTS16, TNFRSF13B, CHGB, TNFSF13B, CTHRC1, VSTM1, CD58, NAPRT, TGFB2, NPY, SLIT2, CRYGD, LGALS7, CEACAM5, CD59, PXDNL, OGN, AXL, BCR, LRRN1, GSTA1, CCL3, ADAM9, WFIKKN2, IL17RB, C1QTNF5, SELL, PLA2G15, MUC13, NELL1, CPB2, HSD17B14, HYOU1, TNFRSF21, CNTN4, KLRD1, CD83, TMPRSS15, VEGFA, MMP3, TFPI2, B4GALT1, HMOX1, NECTIN4, GPA33, MDK, PLTP, PLA2G10, PDCD1LG2, HGF, IGFBP1, FCRL3, PRKAB1, TNFSF13, MEP1B, FCRL1, APOA1, COL4A1, FGF2, CA5A, TTR, CNP, XCL1, QPCT, VCAN, CD80, DPP6, LEFTY2, TEK, TGFBI, F12, REG1A, EPHA2, CCL24, TNFRSF13C, CA11, PAEP, TAFA5, CHIT1, CTSB, PSG1, HNMT, PDZD2, APOL1, AMY2A, IGFBP4, ERBB3, IGFBP7, SERPINA5, ITGAV, FCGR3B, DBH, SPARC, NID2, EPHA4, SCGB3A2, MGLL, MMP12, OSTN, SMOC1, AHSG, SERPINA1, GOLGA3, CCL4, ITGA5, IL19, PF4, IFNGR1, CHL1, EXTL1, KRT19, GFAP, TF, ENPEP, CTSZ, SOST, FURIN, CASP3, IL2RA, IL20RB, ADM, EPHB6, PLA2G4A, TNR, SERPINA3, TCN1, ACVRL1, ANGPT2, RETN, MST1, NT5E, PLAUR, SOD1, TNFRSF10C, TP53, BMPER, FGFR2, FCGR2B, MEP1A, INPP5D, C1S, EPHB4, IL33R, COL3A1, PON3, SIGLEC8, ENSA, GLRX, CCL13, PGD, DBN1, CLEC4C, SFTPD, FCER2, SORD, CD86, NOTCH3, DHRS4L2, PSME1, HMBS, ENPP7, PRKD2, PSCA, AKT3, BAMBI, TSPYL1, PXN, KIRREL2, MBL2, GSR, MIA, TNFSF12, IL17D, GP1BB, SERPINA11, LY6D, PROK1, GSTP1, FGF21, SORT1, PVALB, EFEMP1, PTPRB, NOS1, ITIH5, CXCL16, WNT9A, ITGB2, JAM3, MMUT, PTN, LBP, MGMT, KLKB1, SIGLEC10, KLK6, SERPIND1, VASH1, MAP2, ST3GAL1, CSF1, GLB1, KRT18, IL16, FLRT2, DPEP1, GHRL, RET, CD36, MMP13, KLRK1, SELP, ALDH3A1, MFAP4, SEMA7A, KIR3DL1, GFRA2, ADAMTS4, PLG, CD302, TNFRSF9, APOH, SERPINF2, CEACAM1, CD200R1, PAPPA, KIR2DL2, VWF, TANK, EGFR, CRTAC1, CD300LG, CEBPB, MUC16, THBD, S100A13, SERPINB5, C7, PRSS22, CD300LF, SOD3, PGLYRP2, AGRN, IFI30, COL24A1, DKKL1, PIGR, THSD1, GCNT1, TNFRSF8, CSF3R, SLAMF1, SPINK5, HPSE, NT5C, NXPH3, IRAK4, CD69, CNPY4, DEFB104A, ADH1B, ENTPD6, TGFBR1, PEPD, SGSH, CD7, RRM2B, STAT2, CD164L2, ENPP5, CLEC14A, LGALS3, VEGFB, CHGA, TNFSF8, KAZALD1, KLK15, ARG1, YAP1, CEP43, COL1A1, CD163, ADGRE1, INSL5, PAMR1, BTC, FSTL1, ITIH4, ITGAM, CDH15, CSF2RB, DNPEP, FGF5, POMC, OMG, KDR, IGFBP6, ANXA2, SIGLEC1, HRG, PZP, PKD2, IL7, LY9, KIR2DL3, SMAD3, POSTN, F11, CCL18, MEPE, IL5RA, EZR, CTSC, COL5A1, RNASE1, CDKN1A, APOD, CFD, PROCR, GM2A, LYVE1, KLB, ESM1, MSR1, CSTB, CA4, SNAP29, IL17C, PENK, WFIKKN1, VMO1, PADI2, SPINK1, MUC2, HAVCR2, DEFB4A, APP, GNAS, CHRDL2, MMP1, DNAJB1, SPP1, PRG2, IL22RA1, HYAL1, SERPINF1, PLIN3, TLR4, ASRGL1, CCL2, TFF3, C9, KLK12, ZP3, ABL1, BMP6, RGMA, CA13, PNLIPRP1, TNFRSF19, CD160, PLAT, MPO, COL9A1, FASLG, NCR1, NAAA, C4BPB, ACY3, CES1, PI16, OSMR, IL1R2, FHIT, LRIG3, CTBS, FKBP1B, GUCA2A, METAP1D, SPINK2, SULT1A1, OXT, FOXO1, AGT, GDNF, CXCL1, RNASE10, EIF2AK3, ITIH3, CCL7, COMP, FCN1, MEGF11, GRP, PI3, CD46, KLK8, ITPA, REN, CLPS, QDPR, CPQ, SNCA, TNFRSF1B, AKR1B1, CD109, SLITRK6, MTR, C3, CPOX, IL15RA, DSCAM, FOLH1, MIF, CTSO, FN1, IL1RN, CD48, FSHB, CCL11, FCRL6, CLEC11A, CTSE, GPNMB, PEBP1, DTYMK, ITGA6, ENPP2, AMY2B, AGRP, CXCL11, HSPB1, BPIFB1, LILRA6, CPA2, INSR, CST7, CD4, FLT4, ITGAL, THPO, BPIFA2, ENG, IDO1, CD6, FGFBP1, FAP, SERPINB8, LRG1, SERPINB6, TPSD1, HPCAL1, IL36R, OGFR, TYMP, NFKB1, ENO2, FKBP5, PKLR, CELSR2, CXCL6, KLK4, GP6, ENO3, CSPG4, VSIG2, PAM, MASP1, DPP7, M6PR, ITIH1, DAPK2, CASP1, ICAM3, CPE, TXN, TK1, CTSL, PON1, IGFBP2, ABO, C5, SPRY2, IGFBPL1, LILRA5, CD8A, NT5C3A, CFHR2, GP2, SULT2A1, CD274, FST, GAS6, AMY1A, TPMT, SIRT2, ADAMTS8, CA1, F13B, LACRT, DTNB, LAMB1, TLR3, PCOLCE, C1QL2, SLC16A1, PVR, MVK, HMOX2, NPPB, FCAR, TIE1, CSF2, GPC1, TINAGL1, PDGFA, CR2, BTN3A2, SERPINA12, FGL1, CYB5R2, FABP5, MAPKAPK2, SOD2, VAMP8, GHR, NFE2, CD74, CD300E, AOC3, ATRN, PTH1R, CD164, FGFBP3, CD22, BMP10, ATP5IF1, TCN2, EPHA1, RELT, SPOCK1, SNX9, BRSK2, CCL20, FKBP7, TACSTD2, RNASE6, SFTPA1, GCLM, GFER, IL36G, TIGIT, HBEGF, UMOD, ESYT2, ANXA4, CCL16, TGFBR3, CEACAM6, APEX1, ANPEP, ANGPTL3, COL18A1, IL12B, CPXM2, CPA1, SH2B3, HPGDS, BTD, ADAMTSL2, KLK11, PADI4, DPP4, VWC2, DSC2, CCDC80, SLAMF6, FCGR2A, LAG3, ORM1, LILRA2, BST1, GSTA3, CSF1R, ISLR2, DCC, IL4R, PKN3, PTPRS, IL22, COMT, KLK14, DPEP2, TNFRSF14, GBP1, FBN2, PGLYRP1, ITGB6, IL7R, SLURP1, SERPINI1, KLK10, ASPN, TGFA, F3, LAMP3, AZU1, NTRK2, ACP1, FOLR1, NTRK3, LAIR1, A1BG, ART3, GPR37, ALPP, SERPINC1, STC1, GGH, GZMB, GRN, VIT, COL6A3, CR1, PDGFC, MET, PRAP1, PRSS8, FES, LILRA3, PTPRM, CLUL1, CD5L, DCN, DPT, KITLG, TNFRSF11A, COL15A1, ACHE, GAL, EPHX2, CTSS, SBSN, VGF, CEACAM16, CD207, TIMP2, PSMD9, ODAM, SMPD1, GALNT2, CCL26, RNASEH2A, SORCS2, LILRB5, DPP10, LILRB2, ADAM12, ACADM, LY96, MFGE8, SIRPA, CA6, LAIR2, PARP1, LILRB1, SCPEP1, PGF, IFNLR1, FABP2, CASP9, FKBP4, SLC4A1, KIR3DL2, FGR, BCAM, ACP6, KEL, RNF43, COL28A1, AOC1, SLC39A14, LTBP2, C1RL, CGA, COCH, BPIFB2, TNFSF11, SCGB3A1, FAS, PPIE, TNFAIP2, CASP8, CCL28, NFATC1, IL10RB, FCRL5, MMP10, PSAP, EIF2AK2, KYNU, CCL25, QSOX1, EDIL3, CCN2, ANGPTL1, SERPINA9, DKK3, LTBR, ICAM2, MYOC, ANXA3, GP5, MAPK9, AGXT, IL17RA, VSIR, AMBN, MMP7, DRAXIN, IL18, ST6GAL1, CXCL13, C1QTNF6, GRK5, MERTK, CA12, FAM3B, F7, ERN1, CD244, FADD, ERBB2, VEGFC, LAP3, IFNGR2, MSLN, TG, CD72, CD14, TRDMT1, ANGPTL2, TNN, CD209, LIPF, SEMA3F, SPINK4, LTBP3, FCAMR, C8B, CFHR4, LONP1, C1QTNF9, TIMP3, AMBP, NOTCH2, ASGR1, CXCL5, APOF, NUDT2, ELN, TNFRSF1A, TCL1A, LPO, FABP4, PRSS2, CACNB3, NBL1, GP1BA, CCL17, TFPI, SIGLEC5, TMPRSS11D, NID1, AFP, FGF23, NTF3, TXNRD1, ANG, ASAH1, CXCL10, MINK1, GSN, RNASE4, LGALS1, CASP7, CA14, IFNAR1, KLK7, ACP5, THBS4, THY1, KHK, LGALS9, SIGLEC6, CST3, HAGH, KLK3, NOTCH1, IL1RAP, SMARCA2, P4HB, ROR1, PLA2G7, NCAM1, PYY, LGALS3BP, F2R, PPCDC, ADIPOQ, GC, GFRA1, AGR2, DKK1, OLR1, ECM1, SDC4, AHCY, HRC, CLEC3B, CRIP2, LECT2, PCSK9, PIK3IP1, APCS, CFI, SERPINB1, IL18R1, FOLR3, MSTN, FABP1, SDHB, CALCA, MFAP5, KLK1, CA9, CDH17, EDN1, EIF5, CALCB, MSMB, FCER1A, TEX101, ERBB4, CST1, MMP8, IMPA1, TOP2B, EPGN, PRDX1, ENPP6, MYOM2, CCL23, HGFAC, GPHA2, CAPG, FSTL3, CDH5, TNFRSF11B, SEMA4D, ANGPT1, PCSK7, CCN1, REG1B, TNFRSF12A, VCAM1, IL17F, FABP3, SCN4B, FAM3C, BDNF, PGA4, FBLN2, FGA, SHH, GZMH, CAT, CFH, MAD1L1, SPON2, CDH2, CPXM1, TLR1, RRM2, FUCA1, SV2A, COL2A1, KIT, EGF, LAMA4, SCGN, ACE, ALDH5A1, CXCL9, LILRB4, SIGLEC7, CD300C, FXN, AMPD3, TPP1, CPM, IL1R1, CX3CL1, CES3, MRC1, TYRP1, AKR1C4, MPHOSPH8, OLFM4, GZMA, ADA, CHAD, DNER, CCL22, CNDP1, TPSAB1, SERPING1, OSM, TGM2, INPP1, DBI, MME, CA3, ARSB, GSTT2B, CBS, APOE, SFRP4, IL10RA, LYZL2, HDGF, MAMDC2, CXCL12, S100A12, GRIK2, PTPRC, SERPINH1, TNFRSF10B, CTSV, LY75, BTN1A1, ADAM23, PPME1, BOC, BCL2, ADAMTSL4, TFF1, FOLR2, ACADSB, GART, FLT3, GUSB, REG3G, IFNL1, PDCD1, SPINT1, CBLN4, CGREF1, PCBD1, SIGLEC9, PRRT3, CD177, CCN4, ECE1, S100A4, EGFLAM, CXCL8, ARHGEF10, CXCL14, CDNF, CRISP3, TGFB1, CCL21, SNAP25, EFNA1, CRH, PMM2, SERPINB9, IL6ST, TNFSF14, CD84, LTA4H, NAGA, GDF15, IL34, KYAT1, HSPG2, SIAE, CYTL1, ADH4, ASGR2, SMPDL3A, RARRES1, PDGFRA, PTPRN2, NOS2, SPINK6, BST2, RSPO3, SERPINA6, REG4, APBB1IP, CLEC10A, CD101, ERP44, FCRL2, FBP1, PRDX5, SDC1, C1R, ITGB5, BOLA1, ADAM8, DDC, LGALS8, TDP1, JAM2, LMNB2, SMOC2, GGT1, PRSS53, CXADR, STAB2, FLT3LG, MMP9, GAS2, CTSH, SLAMF8, CD40, CPB1, CLEC12A, APOC1, REG3A, PDGFRB, TNFRSF17, OCLN, DLK1, ANGPTL7, GMPR, CD79B, SERPINA4, ITPR1, ECHS1, ITGB7, NRP1, RSPO1, CREG1, F10, C1QA, NCAN, PNLIPRP2, TYRO3, AMFR, SFRP1, SCG3, SAA4, HSPB6, AREG, FCN2, CILP, CD248, GGT5
